Gene lists read by software from the paper's tables and supplementary files (Rummagene). Names were converted to human gene symbols, whatever the organism studied; row order is not kept.

Genes (18): CD24 CDX2 CIITA COMMD3-BMI1 CST5 EBI3 ERBB2 ESR1 HNF4A KAT6A ONECUT1 PHF1 SAFB STAT5A TCOF1 TGFB1 TGFB3 TWIST1
Column: CTM2-11-e421-s001.docx-6-Upstream_regulator
Caption: adenocarcinoma cohort resulted in six distinct clusters, which were named the LNC6 subtypes (Figure **S1A**)  Supporting information  Click here for additional data file

Paper: PMC8181196
